Gene lists read by software from the paper's tables and supplementary files (Rummagene). Names were converted to human gene symbols, whatever the organism studied; row order is not kept.

Genes (20): SCGN, UHRF2, CDC27, ARL14, NAA38, NRIP1, OVOL1, CACNB2, OR10Q1, MECOM, MANBA, LRP1B, RERE, NUCKS1, ALKBH5, RSBN1L, CLNS1A, HBS1L, ZNF652, COPS4
Column: 41598_2024_Article_68751.nxml-Table_2-Nearest_gene

Genes (15): OR10Q1, SCGN, MECOM, OVOL1, UHRF2, MANBA, HBS1L, ALKBH5, NRIP1, ARL14, ZNF652, COPS4, CDC27, RSBN1L, CLNS1A
Column: 41598_2024_68751_MOESM2_ESM.xlsx-Table_5-Unnamed_9

Genes (48): CYP1B1, SLC39A12, NDUFB10, CYP11A1, TBL3, TSC2, RMDN2, ELFN1, ATL2, CYP2W1, SCAMP5, SEMA7A, BRAT1, MAD1L1, MSRB1, COX19, MAN2C1, ULK3, SYNGR3, CCDC33, FAM219B, ZNF598, NPW, RPL3L, CSK, CYP1A2, COX5A, ARID3B, RNF151, PPCDC, IQCE, NTHL1, SCAMP2, LMAN1L, RPS2, SETBP1, RPP25, CACNB2, CPLX3, CYP1A1, PSMG3, LRP1B, CHST12, MPI, GFER, LFNG, NHERF2, NOXO1
Column: 41598_2024_68751_MOESM2_ESM.xlsx-Table_12-Unnamed_1

Genes (49): CPLX3, MAD1L1, RMDN2, CACNB2, MSRB1, CYP1A1, COX5A, NOXO1, SCAMP5, MPI, NDUFB10, COX19, RNF151, CCDC33, SCAMP2, ARID3B, TSC2, SYNGR3, ATL2, PSMG3, PPCDC, ELFN1, GFER, LMAN1L, RPS2, CYP2W1, CYP1A2, CHST12, LFNG, CSK, NPW, ZNF598, NHERF2, CYP11A1, SLC39A12, FAM219B, BRAT1, LRP1B, FNDC3A, ULK3, SETBP1, MAN2C1, IQCE, SEMA7A, NTHL1, CYP1B1, RPL3L, TBL3, RPP25
Column: 41598_2024_68751_MOESM2_ESM.xlsx-Table_12-Unnamed_8

Genes (83): ARL14, SLC45A3, NEXN, UBE2D3, FUBP1, HOXA3, GUCY1B1, NUCKS1, SLC45A1, SETBP1, HNRNPH3, RAB29, ZZZ3, ESYT3, KPNA4, SKAP2, PBLD, GUCY1A1, SLC2A4RG, MRAS, STOX1, TAX1BP1, HIBADH, RTEL1, SLC9B1, TET1, CISD2, HOXA5, NFKB1, PIK3CB, DNAJB4, SLC25A16, PRTN3, CCAR1, ATOH7, HOXA4, IRAK1BP1, SLC9B2, SLC26A9, HOXA2, DDX50, BDH2, HOXA10, PHIP, NME9, RERE, MIGA1, PM20D1, MYPN, ZGPAT, ELANE, CENPE, TRIM59, KIFBP, HOXA7, HOXA11, RUFY2, IFT80, PTGFR, MANBA, USP33, HOXA1, AK5, CFD, CEP70, DNA2, HOXA6, ZBTB46, HOXA13, MED16, GIPC2, HOXA9, FAIM, SLC41A1, AZU1, SMC4, JAZF1, LIME1, NRIP1, ARL15, ENO1, DDX21, C3orf80
Column: 41598_2024_68751_MOESM2_ESM.xlsx-Table_13-Unnamed_1

Genes (84): HOXA4, SLC45A1, PIK3CB, ELANE, FAIM, ESYT3, HOXA1, USP33, MYPN, KPNA4, RAB29, ZZZ3, DDX21, HOXA3, HOXA11, MANBA, GIPC2, HOXA7, MIGA1, CISD2, NEXN, ATOH7, NUCKS1, AK5, GUCY1A1, KIFBP, NFKB1, RUFY2, DDX50, STOX1, MRAS, SLC9B2, IRAK1BP1, SLC45A3, PHIP, SLC41A1, SMC4, CENPE, SKAP2, FUBP1, BDH2, DNAJB4, RERE, AZU1, CEP70, FNDC3A, TET1, NME9, UBE2D3, PM20D1, SETBP1, HOXA9, IFT80, SLC26A9, PRTN3, HOXA2, HIBADH, RTEL1, MED16, DNA2, ARL15, ZBTB46, LIME1, HOXA10, GUCY1B1, TRIM59, ENO1, SLC2A4RG, HOXA13, HOXA5, SLC9B1, PTGFR, HNRNPH3, ZGPAT, JAZF1, NRIP1, TAX1BP1, HOXA6, SLC25A16, ARL14, CCAR1, C3orf80, PBLD, CFD
Column: 41598_2024_68751_MOESM2_ESM.xlsx-Table_13-Unnamed_8

Genes (339): GPR155, BAZ1B, VANGL1, C1orf74, AAMDC, THRSP, CD46, ACTR10, GLDC, OR10Q1, OR5T2, SF3B2, SP2, CR1L, ATPAF2, FKBP6, OR5M10, PDCD1LG2, MAP3K11, PLAC8, IRF6, LGALS9C, YIF1A, NFKB1, PSMA3, BPIFB4, OR8J3, LMNA, OR8K3, PRKAR2A, RPN1, ABHD15, CCDC85B, OR10AG1, OR9G4, NDUFC2-KCTD14, FIBP, GOSR2, KIAA0586, ALG8, TOP3A, SMCR8, ZDHHC18, SHISA5, SCGN, DACT1, EIF1AD, TMEM72, NME6, TMEM151A, CNIH2, OR9Q2, SPRYD7, ADCY3, PAQR6, KCTD14, SMARCC1, OR5M1, NSF, KPNA4, POMC, OR5D18, TBX21, SEZ6, DHX30, TRNP1, COPS4, BGLAP, OXER1, TOMM20L, CATSPER1, CDC27, CIRSR, CLPTM1L, B4GALNT2, LIN54, IFT80, AP5B1, OR5B21, OR5T3, GLMP, NPEPPS, IP6K2, OR5B3, KLHL18, OR5F1, SHMT1, SMC4, SPINK8, OR5B17, OR8I2, DNAJC27, OR10W1, RP1L1, OR5M11, MAP4K5, ARL14, OR5M9, TERT, CENPO, TRAF3IP3, RNASEH2C, ZBTB38, ATM, PYGL, TPD52L3, LRRC70, SMG5, NRIP1, OR5M8, EVPLL, TRIM59, EFCAB8, MECOM, UBE2R2, LRRC46, CUL5, CST6, RHBG, MYO18A, PMF1-BGLAP, ACAT1, IPO11, LLGL1, RMND1, B3GALNT1, IL33, EML4, OR5AR1, PACS1, OR8K5, SETD2, CASQ2, EFCAB13, PPM1L, PLEKHH2, RELA, SCAP, TMEM60, NR0B2, LRRC55, OR5W2, KANSL1, SLC9B1, MAP4, NUFIP2, AQP11, OR9Q1, ENO1, PKDCC, CTSW, MANBA, SOS2, UBE2D3, OR8U1, CD34, TSACC, CDC42EP3, OR5M3, CFL1, FAIM, OR8H2, GAL3ST3, KIF9, SFN, SLC25A44, BRF2, OR5D14, PCNX3, RERE, THAP9, TBC1D28, ELP6, RSBN1L, KAT5, LRRC37A2, CCDC170, MIEF2, OR5AS1, OR5T1, ITGB3, THADA, SETBP1, MRAS, EXPH5, TRIM51, CKS1B, TENT5B, GATA2, OR5B2, DCAF12, UHRF2, WNT3, DNMT3B, PTRHD1, NPAT, UBAP2, PHOSPHO1, COMMD7, ABI3, MTA3, TBKBP1, DRC3, NMD3, KDF1, OR1S1, XKR6, MLXIPL, POGLUT3, ZNF652, CCT3, ARL17B, CDKL1, CDC25A, MUS81, WIPF1, VCPKMT, COX7A2L, CISD2, GDPD4, TREX1, ESYT3, OR9I1, SLC9B2, TRIM13, ALKBH5, GPATCH3, NDUFC2, NCOA1, CEP70, PTPN12, C8orf74, ADGRA2, OR8H3, KLC2, PRR15L, KPNA3, SEC31A, PIK3CB, EBPL, DIMT1, LPXN, TIGD2, SYT14, MYB, PHTF2, RCBTB1, VPS37D, PNPO, PMF1, ASXL1, ARMH4, RSF1, PIPOX, OVOL1, GLYAT, PIGV, NME9, ZNF589, OR6Q1, FZD9, PINX1, MAPRE1, HBS1L, SUN5, OR8U3, SOX7, OR8H1, RAB1B, OR1S2, OR5B12, SCD5, SLC45A1, ATRIP, SNX32, PHB1, BUD23, OR5AP2, SCRN3, TBL2, BPIFB2, CARMIL1, VHLL, OR9G1, STX1A, CLNS1A, BDH2, OSBPL7, L2HGDH, CRYBA1, DNMT3A, EFEMP2, EFR3B, PRSS3, BCL7B, SIPA1, RASA2, BANF1, GNGT2, OR5L2, ARID1A, UTP25, SERTAD4, ARID4A, NUDC, MYO15A, INTS4, ATL1, SCRN2, KDM4C, SART1, APLNR, NOL4L, GPN2, CNTF, CENPE, ARL17A, ZFP91, KIF2A, TAOK1, DCPH1, FOSL1, SP6, OR5L1, MYL4, LRRC37A, OR8J1, FLII, C11orf65, DNAJC30, OR5I1, KCNG3, FAM13A, TMEM79, SEMA4A, RPRML, OR5D16, OR8K1, OR5J2
Column: 41598_2024_68751_MOESM2_ESM.xlsx-Table_14-Unnamed_1

Genes (339): ARL17A, ADGRA2, GAL3ST3, OR6Q1, MRAS, SUN5, NPEPPS, IPO11, VPS37D, B3GALNT1, C8orf74, ARID4A, ALKBH5, ITGB3, SEC31A, NDUFC2-KCTD14, KIAA0586, GATA2, UBAP2, TMEM60, SERTAD4, OR5M8, DACT1, FNDC3A, ENO1, TBL2, AP5B1, CISD2, SMCR8, PDCD1LG2, OR9I1, SF3B2, OR5D14, SETBP1, GOSR2, UBE2D3, CRYBA1, CCDC85B, SCRN3, NPAT, SMARCC1, PLAC8, POMC, OR5M3, DCAF12, L2HGDH, OR5B3, KLHL18, ACTR10, NDUFC2, SEZ6, MAP3K11, PTRHD1, SYT14, CNIH2, TBC1D28, OR5M11, OR5B2, PNPO, OR9G1, APLNR, CDKL1, RMND1, IFT80, KCNG3, OR5D16, SOS2, KPNA3, OR8U3, OXER1, PKDCC, EXPH5, ARL17B, OR5B12, PINX1, RPRML, GDPD4, ATPAF2, THADA, B4GALNT2, FAIM, PIK3CB, OR5T3, LRRC37A, MANBA, PACS1, SCAP, CTSW, NUDC, OR5M1, ARID1A, OR5L2, ELP6, MIEF2, RSF1, OR5AR1, PRKAR2A, OR10Q1, ZBTB38, EFR3B, BAZ1B, KAT5, CEP70, EBPL, PMF1, CDC25A, OR5D18, CNTF, VCPKMT, NR0B2, SPINK8, CDC42EP3, YIF1A, SNX32, FKBP6, OR9Q2, TRAF3IP3, CUL5, OR8K3, TRIM59, COPS4, CATSPER1, ALG8, NRIP1, MYO18A, TBX21, RELA, GPATCH3, GPN2, IRF6, PHB1, NME6, ZFP91, OR1S2, PAQR6, KANSL1, CST6, BRF2, KIF2A, CARMIL1, DIMT1, ZNF589, OR5M9, TERT, LLGL1, CASQ2, RPN1, OR8U1, EVPLL, SETD2, GLDC, DHX30, OR8H1, UTP25, SLC45A1, SMC4, OR8J1, MUS81, OR5I1, SCD5, UHRF2, OR9G4, SHISA5, PYGL, XKR6, OR8J3, EFEMP2, RHBG, OR8I2, BCL7B, LGALS9C, FAM13A, FZD9, PTPN12, COMMD7, COX7A2L, DNMT3B, LIN54, SP6, SLC9B2, LMNA, NOL4L, AAMDC, BPIFB2, SLC25A44, KPNA4, PSMA3, VANGL1, C1orf74, ACAT1, ARMH4, CD46, OR8K5, TIGD2, SMG5, ESYT3, MLXIPL, IP6K2, OR5W2, DCPH1, CLNS1A, KDM4C, BUD23, ASXL1, AQP11, TPD52L3, RP1L1, CCDC170, DNMT3A, SIPA1, LRRC37A2, SART1, VHLL, CENPO, TMEM72, POGLUT3, UBE2R2, ZNF652, SEMA4A, LRRC46, LRRC70, EIF1AD, SP2, TBKBP1, FOSL1, KCTD14, STX1A, PIPOX, THAP9, MYL4, LRRC55, TRIM13, BPIFB4, WNT3, SPRYD7, CD34, MAP4K5, NCOA1, WIPF1, NUFIP2, TRIM51, TSACC, TAOK1, GPR155, OR5B17, ZDHHC18, OR10W1, DNAJC30, OR8H3, ATRIP, OR10AG1, SFN, CCT3, RAB1B, ADCY3, TREX1, OR5AP2, OR5B21, OVOL1, RCBTB1, RASA2, TOP3A, LPXN, THRSP, PRR15L, PCNX3, BGLAP, RNASEH2C, OR1S1, PPM1L, GLYAT, PIGV, MTA3, ABI3, RERE, OR5T2, CIRSR, GNGT2, MYB, ATM, TMEM79, RSBN1L, CDC27, BANF1, SLC9B1, PHOSPHO1, OR8K1, C11orf65, NMD3, OR5T1, TENT5B, BDH2, MAPRE1, ABHD15, OR8H2, OR5L1, EML4, SHMT1, SCRN2, IL33, EFCAB8, TMEM151A, OSBPL7, KDF1, TOMM20L, GLMP, OR5M10, PMF1-BGLAP, DRC3, CFL1, CR1L, FLII, NSF, NFKB1, HBS1L, SCGN, KLC2, NME9, OR5AS1, ATL1, MAP4, KIF9, FIBP, PLEKHH2, SOX7, ARL14, CENPE, PRSS3, DNAJC27, CLPTM1L, PHTF2, OR5J2, MYO15A, EFCAB13, OR5F1, OR9Q1, INTS4, TRNP1, MECOM
Column: 41598_2024_68751_MOESM2_ESM.xlsx-Table_14-Unnamed_8

Genes (45): CYBA, B3GALNT1, CHD3, ENO1, SLC45A1, CYB5D1, C3orf80, IFT80, PTRHD1, MVD, NT5DC4, DTNB, SETBP1, EFR3B, CNTROB, TRAPPC1, ZFPM1, GUCY2D, PPM1L, DNAH2, SLC20A1, CENPO, CHCHD5, SMC4, DNMT3A, KDM6B, TMEM72, KPNA4, NCOA1, RERE, ITSN2, ALOX15B, TRIM59, POLR1B, TMEM88, NAA38, KCNAB3, IL17C, ARL14, ZC3H18, ALOX12B, NMD3, TTL, ADCY3, GPD1L
Column: 41598_2024_68751_MOESM2_ESM.xlsx-Table_15-Unnamed_1

Genes (46): GUCY2D, PTRHD1, SETBP1, FNDC3A, SLC45A1, ZC3H18, NAA38, ZFPM1, NMD3, C3orf80, CYBA, ADCY3, GPD1L, SLC20A1, MVD, ARL14, CNTROB, PPM1L, POLR1B, NCOA1, KCNAB3, CYB5D1, CHD3, KPNA4, NT5DC4, ENO1, CENPO, TMEM72, TRIM59, CHCHD5, KDM6B, SMC4, ALOX12B, DTNB, TTL, B3GALNT1, ALOX15B, DNMT3A, ITSN2, DNAH2, TMEM88, TRAPPC1, IL17C, RERE, EFR3B, IFT80
Column: 41598_2024_68751_MOESM2_ESM.xlsx-Table_15-Unnamed_8

Paper: PMC11294447
